Paper: PMC11303402 (part 1 of 3)
Source: Rummagene, which extracts columns of genes from supplementary tables. Genes are given as human symbols even where the study used another organism, and not in the table's order.

Column: 41467_2024_Article_50159.nxml-Table_1-Gene
Genes (5): BCLAF3, CSNK1E, DIP2B, LINGO1, STX1B

Column: 41467_2024_Article_50159.nxml-Table_2-Gene; 41467_2024_50159_MOESM5_ESM.xlsx-SupplementaryData2C-Unnamed_5
Genes (6): ANKRD11, KDM2B, SETD1B, SMS, TET3, UBE2A

Column: 41467_2024_Article_50159.nxml-Table_2-Signature; 41467_2024_50159_MOESM5_ESM.xlsx-SupplementaryData2C-Unnamed_3
Genes (5): KDM2B, SETD1B, SMS, TET3, UBE2A

Column: 41467_2024_50159_MOESM5_ESM.xlsx-SupplementaryData2A-Unnamed_3
Genes (28): ATP7B, BORA, CLN5, COMMD6, CSNK1E, DIP2B, DIS3, FBXL3, FNDC3A, GPR180, KCTD12, KLF12, KLF5, LINGO1, LMO7, MBNL2, MYCBP2, PCDH8, POU4F1, RAP2A, RB1, RCBTB2, SETDB2-PHF11, SLAIN1, SPRY2, STX1B, TBC1D4, UCHL3

Column: 41467_2024_50159_MOESM5_ESM.xlsx-SupplementaryData2B-Unnamed_3; 41467_2024_50159_MOESM5_ESM.xlsx-SupplementaryData2B-Unnamed_11
Genes (5): CHD2, KDM5C, KMT2A, SETD1B, SMARCA2

Column: 41467_2024_50159_MOESM6_ESM.xlsx-SupplementaryData3B-Unnamed_2; 41467_2024_50159_MOESM6_ESM.xlsx-SupplementaryData3C-Unnamed_2
Genes (1084): AACS, ABAT, ABCA13, ABCB5, ABCD2, ACADVL, ACRBP, ACSF3, ACSL5, ACSM3, ACTG1, ACTR3C, ACVRL1, ADAM32, ADAMTS10, ADGRE5, ADM5, ADO, ADORA2A, AGMO, AGPAT1, AGTRAP, AIF1, AIM2, AKIRIN2, AKR7A3, AKR7L, ALDH1A3, ALG11, ALKBH3, ALLC, ALPP, AMZ1, ANGPTL6, ANGPTL7, ANGPTL8, ANK1, ANKAR, ANKDD1A, ANKRD54, ANKRD6, ANKRD63, ANXA2R, APAF1, APBA2, APOB, APOBEC1, AQP2, ARF1, ARHGAP22, ARHGAP23, ARHGAP30, ARHGAP32, ARHGAP39, ARHGAP45, ARHGDIB, ARHGEF3, ARID3A, ARID5B, ARRDC2, ARRDC4, ARSB, ASCC2, ASCL5, ASIP, ASL, ASPG, ASTE1, ATN1, ATP5IF1, ATP5MC3, ATP6V1G3, ATP7B, ATP8B3, AVP, B4GALNT4, BANP, BARX1, BCAN, BCL9L, BGLAP, BIN2, BIRC5, BLCAP, BMAL1, BMPR1B, BNC1, BOLA3, BOLL, BORA, BRD1, BRD2, BST2, BTBD17, BTBD19, BTBD3, BTN2A1, BUB3, C11orf97, C14orf180, C15orf40, C16orf86, C17orf75, C1GALT1C1L, C1orf159, C1orf210, CABYR, CACNA1I, CACNA2D3, CACNA2D4, CACYBP, CADM2, CALCA, CALCB, CALD1, CALHM2, CALML3, CALN1, CAPSL, CARHSP1, CARS1, CAT, CATSPERE, CAV2, CBFA2T3, CBR1, CBX8, CBY3, CCDC102A, CCDC125, CCDC141, CCDC152, CCDC163, CCDC169, CCDC17, CCDC181, CCDC68, CCDC88C, CCL1, CCL28, CCN1, CCNG1, CCNH, CCR6, CD2, CD40, CD6, CD70, CD80, CDC20, CDH2, CDH23, CDHR2, CDK11A, CDKL1, CDKN1B, CELF5, CENPF, CEP295NL, CEP85L, CERS1, CFAP161, CFAP206, CFAP36, CFAP45, CFAP53, CFD, CHAC2, CHAT, CHD1L, CHD7, CHL1, CHRNE, CIMAP2, CIMIP2C, CIP2A, CIT, CLDN5, CLDN9, CLEC2D, CLEC9A, CLIP2, CLIP4, CLK3, CLN5, CMYA5, CNTNAP1, CNTNAP2, CNTNAP4, COBL, COG8, COL6A1, COMMD6, COMT, COMTD1, CORO1B, COX19, COX5A, CPED1, CPNE8, CPQ, CPT1B, CPXM1, CPXM2, CRACR2A, CREB3L3, CRHBP, CRISPLD2, CS, CSMD3, CSNK1A1, CSNK1E, CTBP2, CTHRC1, CTSF, CTXN2, CUX2, CWH43, CYBC1, CYP20A1, CYP26B1, CYP26C1, CYP51A1, CYTH2, CYTL1, DAB2IP, DAOA, DAW1, DAXX, DCAKD, DCDC2, DCN, DCTD, DDAH2, DDO, DDX18, DDX19B, DDX28, DDX43, DDX56, DENND1C, DENND2B, DENND2C, DEPDC1B, DIABLO, DIP2B, DIRAS3, DIS3, DIXDC1, DKK4, DLC1, DLG2, DMPK, DMRT2, DMRTB1, DNAH12, DNAH6, DNAH9, DNAJA4, DNAJC6, DNAL1, DNM2, DNMT3A, DPEP1, DPF1, DPP10, DPYSL4, DRC4, DTX1, DUSP19, DZIP3, E2F7, EBF2, ECHDC1, EEF1A1, EFCAB10, EID1, EID3, EIF1B, EIF4E, EIPR1, ELF1, ELMO3, ELOA2, EML2, ENAM, EPM2AIP1, EPN1, EPS8L2, ERBB2, ERICH1, ERV3-1, ESD, ESR1, ESRP2, ESRRB, ETFB, ETNK1, ETV1, EVX2, EXOC3L2, F2R, FAAP20, FAIM, FAM110C, FAM111A, FAM174A, FAM180B, FAM204A, FAM234A, FAM50B, FAM53A, FAT1, FBLN5, FBN2, FBRSL1, FBXL3, FBXL5, FBXO17, FBXO47, FBXO5, FDFT1, FERD3L, FGFR2, FIBCD1, FIGNL2, FKBP10, FKBP11, FKTN, FLI1, FLT1, FMN1, FMO4, FNDC3A, FOXB1, FOXI2, FOXK1, FRA10AC1, FRMD4A, FSCN2, FTCD, FTMT, FXN, FXYD4, GABBR1, GABRA5, GABRD, GABRG2, GADD45B, GALNT9, GALP, GANC, GATA2, GATA3, GATD1, GBP4, GBX2, GCM2, GCNT2, GCNT4, GCSAML, GDF2, GFI1, GGCT, GGTLC2, GJB2, GLB1L3, GLDC, GLI2, GLMP, GLRX3, GLYATL1, GNAS, GNE, GNG13, GNS, GOLGA3, GOPC, GORASP2, GP1BB, GP6, GPANK1, GPC5, GPD2, GPHA2, GPR132, GPR153, GPR180, GPR19, GPR35, GPR37L1, GPR75, GPR83, GPRIN2, GRAMD2A, GRAMD4, GSDMD, GSE1, GTF2I, GTF2IRD1, GTPBP3, GTSF1, H1-1, H2AC7, H2BC17, H2BC3, H3C3, H3C6, H3C8, H4C6, HCK, HCN1, HELZ2, HFE, HIF1A, HIGD2B, HIVEP3, HLA-DMB, HLA-E, HLTF, HMGB2, HMSD, HOOK1, HOXA2, HOXA3, HOXA4, HOXA6, HOXB6, HOXC4, HOXD8, HPDL, HPGD, HPN, HPS3, HRH3, HSH2D, HSPB9, HTR5A, HUS1B, HYI, IBA57, ICAM3, IFFO2, IFNG, IFNGR2, IFT172, IGFALS, IL15RA, ILF2, INCENP, ING5, INPP5D, IRAK1BP1, ISG15, ISL1, ISOC2, ISYNA1, ITGAX, ITGB2, ITIH1, ITLN1, ITM2C, KAZALD1, KBTBD11, KCNE4, KCNJ1, KCNJ13, KCNK10, KCNQ2, KCTD12, KDM4C, KDM5B, KEAP1, KIAA0408, KIAA0586, KIF16B, KIFC3, KIR2DL4, KLC1, KLF12, KLF2, KLF5, KLHDC7B, KRABD5, KRAS, KRT222, KRT3, KRT33A, KRT80, KRTAP10-9, KRTAP16-1, KRTAP22-1, KSR2, L3MBTL4, LAIR1, LASP1, LAT, LCLAT1, LDHC, LDHD, LDLRAD4, LEP, LGALS1, LHX4, LIG4, LIMCH1, LIME1, LIN54, LIN7C, LINGO1, LINGO3, LIPA, LIPF, LMNTD1, LMO3, LMO7, LMTK3, LOC728392, LRCOL1, LRFN5, LRRC14B, LRRC38, LRRC43, LRRD1, LRRIQ1, LRTM2, LRTM3, LTA, LURAP1, LY6G5C, LYNX1-SLURP2, LYPD8, M1AP, MAEA, MAL2, MAN2B1, MANBA, MAP2K7, MARVELD2, MASTL, MBNL2, MC5R, MCCC1, MCCC2, MCF2L, MDFIC, ME3, MED18, MED30, MED31, MEGF10, MEST, MGAT4D, MITF, MKNK2, MKRN2, MLNR, MOK, MOV10L1, MRGPRG, MRPL15, MRPL28, MRPL57, MRPS33, MS4A4A, MSL3B, MST1R, MTERF4, MTHFSD, MTMR7, MYCBP2, MYF5, MYL6, MYL9, MYLK3, MYO3B, MYOM2, MYT1, NAA60, NAALAD2, NAT1, NAV1, NAV2, NCKAP1, NCR1, NDUFA5, NDUFAF2, NDUFAF6, NDUFC1, NDUFS7, NECAB2, NEFM, NEGR1, NEK11, NEU4, NEURL4, NFKBIZ, NFYC, NGLY1, NHSL1, NIPA1, NIT2, NKAPL, NKX2-4, NLGN2, NME2, NME3, NOS3, NPB, NPHP1, NPM1, NPM2, NRSN2, NRXN1, NSG1, NTF3, NUCLEOLIN, NUDT12, NUDT16, NUP210, NUP210L, NUP42, NUPR2, NXN, NXPH2, ONECUT1, OPCML, OR10AD1, OR13C3, OR2L13, OR4E1, OR51Q1, OR5F1, ORC5, OXGR1, OXR1, OXT, PABPC3, PACSIN1, PAH, PAOX, PARD3, PARK7, PARPBP, PARS2, PBX1, PCCB, PCDH8, PCDHA10, PCDHA9, PCDHB12, PCDHB16, PCDHB3, PCDHB4, PCDHB6, PCDHB7, PCDHGA10, PCDHGA2, PCDHGA5, PCDHGA8, PCDHGB1, PCDHGB2, PCDHGB5, PCLAF, PCLO, PCMTD2, PCSK1, PCSK6, PDCL2, PDE11A, PDE1B, PDE1C, PDE3B, PDE4D, PDE6A, PDE8B, PDPN, PDSS2, PEAK3, PEBP1, PEG10, PEX2, PEX26, PF4, PFKP, PGAP2, PGGHG, PGLS, PHACTR2, PHF19, PIERCE1, PIGL, PIK3C2G, PIK3CD, PIP, PIWIL1, PLA2G4D, PLAAT4, PLAGL1, PLCB2, PLCH1, PLEC, PLEKHB1, PLK2, PLOD2, PLPPR2, PMEPA1, PNPO, POFUT4, POLR1A, POLR3K, POLRMT, POMC, POMGNT2, POU4F1, PPP1R11, PPT2, PRAMEF2, PRCC, PRDM1, PRDM8, PRDM9, PRELID2, PRF1, PRKAG2, PRKAR1B, PROC, PROP1, PRPS1L1, PRR5L, PRRC2A, PRSS22, PRSS38, PSEN1, PSMD5, PTAFR, PTCHD3, PTCHD4, PTGR3, PTH, PTPN7, PTPRC, PTRHD1, PUS7L, R3HDM4, RAB26, RAB32, RAD18, RAD54B, RALYL, RAP1GAP, RAP1GAP2, RAP2A, RARRES1, RASA3, RASGRF1, RAVER1, RB1, RBM20, RBM46, RCBTB2, RCC1, RCCD1, RDH13, REG3G, RELT, RFLNB, RGL3, RGMA, RGS12, RGS16, RGS3, RHOBTB2, RHOF, RHOH, RIMS2, RIN1, RINL, RIPK4, RNASEH1, RNF135, RNF166, RNF180, RNF182, RNF19A, RNF223, RNF39, RNF6, RNLS, RPA1, RPL26L1, RPL9, RPRD2, RPSA2, RPTN, RSRC1, RTBDN, RUNX3, S100A6, S1PR4, SACK1A, SALL1, SALL4, SAMD11, SAP18, SATB1, SC5D, SCAMP5, SCHIP1, SCN3A, SCOC, SDHAF4, SELPLG, SEM1, SEMA3A, SEMA4B, SEPTIN9, SERPING1, SESN3, SETDB2-PHF11, SFMBT1, SH2D3C, SH3BP2, SIAH3, SIGLEC5, SIVA1, SKAP2, SLAIN1, SLC10A5, SLC12A6, SLC16A8, SLC22A3, SLC25A33, SLC25A52, SLC27A6, SLC2A4RG, SLC35F3, SLC37A4, SLC38A4, SLC39A10, SLC39A4, SLC43A1, SLC4A11, SLC67A1, SLC6A5, SLC7A8, SLFN12, SMAP2, SMIM15, SMIM23, SMIM24, SNAP91, SND1, SNRNP25, SNRPN, SOCS3, SOD3, SORBS2, SORD, SP4, SPAG1, SPART, SPATC1L, SPEF2, SPEN, SPHK2, SPIDR, SPON2, SPRED2, SPRED3, SPRY2, SPSB4, SRC, SRRM2, SRSF1, SRSF4, ST6GAL2, ST6GALNAC2, ST8SIA3, STAC, STARD13, STATH, STBD1, STC1, STK10, STK32B, STOX2, STRA6, STX1B, STX2, SUCLG2, SUGP1, SULT2B1, SUMO4, SYNGR1, SYNPO2, SYT9, SYTL1, TACR3, TAF1C, TAFA5, TAP2, TAS2R13, TATDN1, TBC1D10C, TBC1D4, TBR1, TBX3, TCAF1, TDRD1, TDRD5, TENT4A, TESMIN, TEX12, TEX14, TEX26, TFCP2, TFF3, TGFB1I1, TGFBI, TGFBR3L, THBS1, THEM6, THRB, THUMPD3, TJP3, TK1, TLCD3A, TLR3, TLR5, TLR6, TMBIM1, TMEM125, TMEM161B, TMEM176A, TMEM18, TMEM216, TMEM232, TMEM263, TNFAIP8, TNFRSF6B, TNNI3, TNS4, TNXB, TOGARAM1, TOMM70, TOP1MT, TOX2, TP63, TPD52L1, TPP1, TPRG1, TRAF1, TRAF6, TRAPPC11, TREML2, TREX1, TRIM4, TRIM40, TRIM6, TRIM61, TRIM68, TRMT10C, TRMT61A, TRPM2, TRPM4, TRUB2, TSNARE1, TSPAN3, TSPYL4, TSTD1, TTC32, TTC34, TTLL13, TTLL8, TUBB, TUBGCP3, TXN2, TXNDC15, TXNRD1, TYW2, TYW3, UBAP1, UBD, UBE2C, UBE2D1, UBE2I, UCHL3, UCKL1, UCN, UFM1, UGP2, UGT1A10, UNC13D, UNG, UPP1, URAD, URI1, USP42, USP54, USP6, USP6NL, UVSSA, UXS1, VARS2, VASP, VCAM1, VGLL4, VMO1, VOPP1, VPS36, VPS37B, VWA7, VWA8, WAPL, WBP2NL, WDR24, WDR35, WDR76, WDR86, WDR90, WFIKKN2, WHR1, WNT10A, WRAP73, WT1, XYLT1, YJEFN3, YOD1, ZBTB16, ZBTB18, ZC3H13, ZC3HAV1L, ZFPM1, ZMAT2, ZMAT4, ZMYM2, ZNF233, ZNF254, ZNF267, ZNF317, ZNF331, ZNF33B, ZNF35, ZNF350, ZNF37A, ZNF385D, ZNF414, ZNF418, ZNF486, ZNF493, ZNF496, ZNF497, ZNF501, ZNF510, ZNF529, ZNF561, ZNF562, ZNF57, ZNF581, ZNF607, ZNF608, ZNF629, ZNF662, ZNF681, ZNF695, ZNF703, ZNF704, ZNF710, ZNF713, ZNF718, ZNF732, ZNF750, ZNF75A, ZNF764, ZNF772, ZNF780B, ZNF814, ZNHIT6, ZSCAN10, ZSCAN30, ZSWIM4, ZWINT, ZZZ3

Column: 41467_2024_50159_MOESM6_ESM.xlsx-SupplementaryData3B-Unnamed_18
Genes (1081): AACS, ABAT, ABCA13, ABCB5, ABCD2, ACADVL, ACRBP, ACSF3, ACSL5, ACSM3, ACTG1, ACTR3C, ACVRL1, ADAM32, ADAMTS10, ADGRE5, ADM5, ADO, ADORA2A, AGMO, AGPAT1, AGTRAP, AIF1, AIM2, AKIRIN2, AKR7A3, AKR7L, ALDH1A3, ALG11, ALKBH3, ALLC, ALPP, AMZ1, ANGPTL6, ANGPTL7, ANGPTL8, ANK1, ANKAR, ANKDD1A, ANKRD54, ANKRD6, ANKRD63, ANXA2R, APAF1, APBA2, APOB, APOBEC1, AQP2, ARF1, ARHGAP22, ARHGAP23, ARHGAP30, ARHGAP32, ARHGAP39, ARHGAP45, ARHGDIB, ARHGEF3, ARID3A, ARID5B, ARRDC2, ARRDC4, ARSB, ASCC2, ASCL5, ASIP, ASL, ASPG, ASTE1, ATN1, ATP5IF1, ATP5MC3, ATP6V1G3, ATP7B, ATP8B3, AVP, B4GALNT4, BANP, BARX1, BCAN, BCL9L, BGLAP, BIN2, BIRC5, BLCAP, BMAL1, BMPR1B, BNC1, BOLA3, BOLL, BORA, BRD1, BRD2, BST2, BTBD17, BTBD19, BTBD3, BTN2A1, BUB3, C11orf97, C14orf180, C15orf40, C16orf86, C17orf75, C1GALT1C1L, C1orf159, C1orf210, CABYR, CACNA1I, CACNA2D3, CACNA2D4, CACYBP, CADM2, CALCA, CALCB, CALD1, CALHM2, CALML3, CALN1, CAPSL, CARHSP1, CARS1, CAT, CATSPERE, CAV2, CBFA2T3, CBR1, CBX8, CBY3, CCDC102A, CCDC125, CCDC141, CCDC152, CCDC163, CCDC169, CCDC17, CCDC181, CCDC68, CCDC88C, CCL1, CCL28, CCN1, CCNG1, CCNH, CCR6, CD2, CD40, CD6, CD70, CD80, CDC20, CDH2, CDH23, CDHR2, CDK11A, CDKL1, CDKN1B, CELF5, CENPF, CEP295NL, CEP85L, CERS1, CFAP161, CFAP206, CFAP36, CFAP45, CFAP53, CFD, CHAC2, CHAT, CHD1L, CHD7, CHL1, CHRNE, CIMAP2, CIMIP2C, CIP2A, CIT, CLDN5, CLDN9, CLEC2D, CLEC9A, CLIP2, CLIP4, CLK3, CLN5, CMYA5, CNTNAP1, CNTNAP2, CNTNAP4, COBL, COG8, COL6A1, COMMD6, COMT, COMTD1, CORO1B, COX19, COX5A, CPED1, CPNE8, CPQ, CPT1B, CPXM1, CPXM2, CRACR2A, CREB3L3, CRHBP, CRISPLD2, CS, CSMD3, CSNK1A1, CSNK1E, CTBP2, CTHRC1, CTSF, CTXN2, CUX2, CWH43, CYBC1, CYP20A1, CYP26B1, CYP26C1, CYP51A1, CYTH2, CYTL1, DAB2IP, DAOA, DAW1, DAXX, DCAKD, DCDC2, DCN, DCTD, DDAH2, DDO, DDX18, DDX19B, DDX28, DDX43, DDX56, DENND1C, DENND2B, DENND2C, DEPDC1B, DIABLO, DIP2B, DIRAS3, DIS3, DIXDC1, DKK4, DLC1, DLG2, DMPK, DMRT2, DMRTB1, DNAH12, DNAH6, DNAH9, DNAJA4, DNAJC6, DNAL1, DNM2, DNMT3A, DPEP1, DPF1, DPP10, DPYSL4, DRC4, DTX1, DUSP19, DZIP3, E2F7, EBF2, ECHDC1, EEF1A1, EFCAB10, EID1, EID3, EIF1B, EIF4E, EIPR1, ELF1, ELMO3, ELOA2, EML2, ENAM, EPM2AIP1, EPN1, EPS8L2, ERBB2, ERICH1, ERV3-1, ESD, ESR1, ESRP2, ESRRB, ETFB, ETNK1, ETV1, EVX2, EXOC3L2, F2R, FAAP20, FAIM, FAM110C, FAM111A, FAM174A, FAM180B, FAM204A, FAM234A, FAM240C, FAM50B, FAM53A, FAT1, FBLN5, FBN2, FBRSL1, FBXL3, FBXL5, FBXO17, FBXO47, FBXO5, FDFT1, FERD3L, FGFR2, FIBCD1, FIGNL2, FKBP10, FKBP11, FKTN, FLI1, FLT1, FMN1, FMO4, FNDC3A, FOXB1, FOXI2, FOXK1, FRA10AC1, FRMD4A, FSCN2, FTCD, FTMT, FXN, FXYD4, GABBR1, GABRA5, GABRD, GABRG2, GADD45B, GALNT9, GALP, GANC, GARS1, GATA2, GATA3, GATD1, GBP4, GBX2, GCM2, GCNT2, GCNT4, GCSAML, GDF2, GFI1, GGCT, GGTLC2, GJB2, GLB1L3, GLDC, GLI2, GLMP, GLRX3, GLYATL1, GNAS, GNE, GNG13, GNS, GOLGA3, GOPC, GORASP2, GP1BB, GP6, GPANK1, GPC5, GPD2, GPHA2, GPR132, GPR153, GPR180, GPR19, GPR35, GPR37L1, GPR75, GPR83, GPRIN2, GRAMD2A, GRAMD4, GSDMD, GSE1, GTF2I, GTF2IRD1, GTPBP3, GTSF1, H1-1, H2AC7, H2BC17, H2BC3, H2BC6, H3C6, H3C8, H4C6, HCK, HCN1, HELZ2, HIF1A, HIGD2B, HIVEP3, HLA-DMB, HLA-E, HLTF, HMGB2, HMSD, HOOK1, HOXA2, HOXA3, HOXA4, HOXA6, HOXB6, HOXC4, HOXD8, HPDL, HPGD, HPN, HPS3, HRH3, HSH2D, HSPB9, HTR5A, HUS1B, HYI, IBA57, ICAM3, IFFO2, IFNG, IFNGR2, IFT172, IGFALS, IL15RA, ILF2, INCENP, ING5, INPP5D, IRAK1BP1, ISG15, ISL1, ISOC2, ISYNA1, ITGAX, ITGB2, ITIH1, ITLN1, ITM2C, KAZALD1, KBTBD11, KCNE4, KCNJ1, KCNJ13, KCNK10, KCNQ2, KCTD12, KDM4C, KDM5B, KEAP1, KIAA0408, KIAA0586, KIF16B, KIFC3, KIR2DL4, KLC1, KLF12, KLF2, KLF5, KLHDC7B, KRABD5, KRAS, KRT222, KRT3, KRT33A, KRT80, KRTAP10-9, KRTAP16-1, KRTAP22-1, KSR2, L3MBTL4, LAIR1, LASP1, LAT, LCLAT1, LDHC, LDHD, LDLRAD4, LEP, LGALS1, LHX4, LIG4, LIMCH1, LIME1, LIN54, LIN7C, LINGO1, LINGO3, LIPA, LIPF, LMNTD1, LMO3, LMO7, LMTK3, LOC728392, LRCOL1, LRFN5, LRRC14B, LRRC38, LRRC43, LRRD1, LRRIQ1, LRTM2, LRTM3, LTA, LURAP1, LY6G5C, LYNX1-SLURP2, LYPD8, M1AP, MAEA, MAL2, MAN2B1, MANBA, MAP2K7, MARVELD2, MASTL, MBNL2, MC5R, MCCC1, MCCC2, MCF2L, MDFIC, ME3, MED18, MED30, MED31, MEGF10, MEST, MGAT4D, MITF, MKNK2, MKRN2, MLNR, MOK, MOV10L1, MRGPRG, MRPL15, MRPL28, MRPL57, MRPS33, MS4A4A, MST1R, MTERF4, MTHFSD, MTMR7, MYCBP2, MYF5, MYL6, MYL9, MYLK3, MYO3B, MYOM2, MYT1, NAA60, NAALAD2, NAT1, NAV1, NAV2, NCKAP1, NCR1, NDUFA5, NDUFAF2, NDUFAF6, NDUFC1, NDUFS7, NECAB2, NEFM, NEGR1, NEK11, NEU4, NEURL4, NFKBIZ, NFYC, NGLY1, NHSL1, NIPA1, NIT2, NKAPL, NKX2-4, NLGN2, NME2, NME3, NOS3, NPB, NPHP1, NPM1, NPM2, NRSN2, NRXN1, NSG1, NTF3, NUCLEOLIN, NUDT12, NUDT16, NUP210, NUP210L, NUP42, NUPR2, NXN, NXPH2, ONECUT1, OPCML, OR10AD1, OR13C3, OR2L13, OR4E1, OR51Q1, OR5F1, ORC5, OXGR1, OXR1, OXT, PABPC3, PACSIN1, PAH, PAOX, PARD3, PARK7, PARPBP, PARS2, PBX1, PCCB, PCDH8, PCDHA10, PCDHA9, PCDHB12, PCDHB16, PCDHB3, PCDHB4, PCDHB6, PCDHB7, PCDHGA10, PCDHGA2, PCDHGA5, PCDHGA8, PCDHGB1, PCDHGB2, PCDHGB5, PCLAF, PCLO, PCMTD2, PCSK1, PCSK6, PDCL2, PDE11A, PDE1B, PDE1C, PDE3B, PDE4D, PDE6A, PDE8B, PDPN, PDSS2, PEAK3, PEBP1, PEG10, PEX2, PEX26, PF4, PFKP, PGAP2, PGGHG, PGLS, PHACTR2, PHF19, PIERCE1, PIGL, PIK3C2G, PIK3CD, PIP, PIWIL1, PLA2G4D, PLAAT4, PLAGL1, PLCB2, PLCH1, PLEC, PLEKHB1, PLK2, PLOD2, PLPPR2, PMEPA1, PNPO, POFUT4, POLR1A, POLR3K, POLRMT, POMC, POMGNT2, POU4F1, PPP1R11, PPT2, PRAMEF2, PRCC, PRDM1, PRDM8, PRDM9, PRELID2, PRF1, PRKAG2, PRKAR1B, PROC, PROP1, PRPS1L1, PRR5L, PRRC2A, PRSS22, PRSS38, PSEN1, PSMD5, PTAFR, PTCHD3, PTCHD4, PTGR3, PTH, PTPN7, PTPRC, PTRHD1, PUS7L, R3HDM4, RAB26, RAB32, RAD18, RAD54B, RALYL, RAP1GAP, RAP1GAP2, RAP2A, RARRES1, RASA3, RASGRF1, RAVER1, RB1, RBM20, RBM46, RCBTB2, RCC1, RCCD1, RDH13, REG3G, RELT, RFLNB, RGL3, RGMA, RGS12, RGS16, RGS3, RHOBTB2, RHOF, RHOH, RIMS2, RIN1, RINL, RIPK4, RNASEH1, RNF135, RNF166, RNF180, RNF182, RNF19A, RNF223, RNF39, RNF6, RNLS, RPA1, RPL26L1, RPL9, RPRD2, RPTN, RSRC1, RTBDN, RUNX3, S100A6, S1PR4, SACK1A, SALL1, SALL4, SAMD11, SAP18, SATB1, SC5D, SCAMP5, SCHIP1, SCN3A, SCOC, SDHAF4, SELPLG, SEM1, SEMA3A, SEMA4B, SEPTIN9, SERPING1, SESN3, SFMBT1, SH2D3C, SH3BP2, SIAH3, SIVA1, SKAP2, SLAIN1, SLC10A5, SLC12A6, SLC16A8, SLC22A3, SLC25A33, SLC25A52, SLC27A6, SLC2A4RG, SLC35F3, SLC37A4, SLC38A4, SLC39A10, SLC39A4, SLC43A1, SLC4A11, SLC67A1, SLC6A5, SLC7A8, SLFN12, SMAP2, SMIM15, SMIM23, SMIM24, SNAP91, SND1, SNRNP25, SNRPN, SOCS3, SOD3, SORBS2, SORD, SP4, SPAG1, SPART, SPATC1L, SPEF2, SPEN, SPHK2, SPIDR, SPON2, SPRED2, SPRED3, SPRY2, SPSB4, SRC, SRRM2, SRSF1, SRSF4, ST6GAL2, ST6GALNAC2, ST8SIA3, STAC, STARD13, STATH, STBD1, STC1, STK10, STK32B, STOX2, STRA6, STX1B, STX2, SUCLG2, SUGP1, SULT2B1, SUMO4, SYNGR1, SYNPO2, SYT9, SYTL1, TACR3, TAF1C, TAFA5, TAP2, TAS2R13, TATDN1, TBC1D10C, TBC1D4, TBR1, TBX3, TCAF1, TDRD1, TDRD5, TENT4A, TESMIN, TEX12, TEX14, TEX26, TFCP2, TFF3, TGFB1I1, TGFBI, TGFBR3L, THBS1, THEM6, THRB, THUMPD3, TJP3, TK1, TLCD3A, TLR3, TLR5, TLR6, TMBIM1, TMEM125, TMEM161B, TMEM176A, TMEM18, TMEM216, TMEM232, TMEM263, TNFAIP8, TNFRSF6B, TNNI3, TNS4, TNXB, TOGARAM1, TOMM70, TOP1MT, TOX2, TP63, TPD52L1, TPP1, TPRG1, TRAF1, TRAF6, TRAPPC11, TREML2, TREX1, TRIM4, TRIM40, TRIM6, TRIM61, TRIM68, TRMT10C, TRMT61A, TRPM2, TRPM4, TRUB2, TSNARE1, TSPAN3, TSPYL4, TSTD1, TTC32, TTC34, TTLL13, TTLL8, TUBB, TUBGCP3, TXN2, TXNDC15, TXNRD1, TYW2, TYW3, UBAP1, UBD, UBE2C, UBE2D1, UBE2I, UCHL3, UCKL1, UCN, UFM1, UGP2, UGT1A10, UNC13D, UNG, UPP1, URAD, URI1, USP42, USP54, USP6, USP6NL, UVSSA, UXS1, VARS2, VASP, VCAM1, VGLL4, VMO1, VOPP1, VPS36, VPS37B, VWA7, VWA8, WAPL, WBP2NL, WDR24, WDR35, WDR76, WDR86, WDR90, WFIKKN2, WHR1, WNT10A, WRAP73, WT1, XYLT1, YJEFN3, YOD1, ZBTB16, ZBTB18, ZC3H13, ZC3HAV1L, ZFPM1, ZMAT2, ZMAT4, ZMYM2, ZNF233, ZNF254, ZNF267, ZNF317, ZNF331, ZNF33B, ZNF35, ZNF350, ZNF37A, ZNF385D, ZNF414, ZNF418, ZNF486, ZNF493, ZNF496, ZNF497, ZNF501, ZNF510, ZNF529, ZNF561, ZNF562, ZNF57, ZNF581, ZNF607, ZNF608, ZNF629, ZNF662, ZNF681, ZNF695, ZNF703, ZNF704, ZNF710, ZNF713, ZNF718, ZNF732, ZNF750, ZNF75A, ZNF764, ZNF772, ZNF780B, ZNF814, ZNHIT6, ZSCAN10, ZSCAN30, ZSWIM4, ZWINT, ZZZ3

Column: 41467_2024_50159_MOESM6_ESM.xlsx-SupplementaryData3D-Unnamed_2; 41467_2024_50159_MOESM6_ESM.xlsx-SupplementaryData3D-Unnamed_18; 41467_2024_50159_MOESM6_ESM.xlsx-SupplementaryData3E-Unnamed_2
Genes (30): ARMCX3, BCOR, BGN, CAPN6, CT83, DCAF12L2, DYNLT3, EDA2R, FAM47C, FGF13, FRMPD3, IRS4, MAGED1, MAOA, MCF2, MTMR8, NDP, PAGE2, PCSK1N, PRAF2, RAI2, RENBP, RRAGB, SH2D1A, SHROOM2, SLC38A5, TSPAN7, UXT, WWC3, ZNF630

Column: 41467_2024_50159_MOESM6_ESM.xlsx-SupplementaryData3F-Unnamed_2; 41467_2024_50159_MOESM6_ESM.xlsx-SupplementaryData3F-Unnamed_18; 41467_2024_50159_MOESM6_ESM.xlsx-SupplementaryData3G-Unnamed_2
Genes (18): CASK, CDK16, EDA, FAM120C, GEMIN8, HTATSF1, IKBKG, IQSEC2, KDM6A, MAP3K15, OTUD5, PCDH19, PNPLA4, RBBP7, TMSB15B, ZDHHC9, ZNF630, ZNF75D

Column: 41467_2024_50159_MOESM7_ESM.xlsx-SupplementaryData4-Unnamed_2
Genes (29): ATP7B, BCLAF3, BORA, CLN5, COMMD6, CSNK1E, DIS3, FBXL3, FMR1, FNDC3A, GPR180, KCTD12, KLF12, KLF5, LMO7, MBNL2, MYCBP2, PCDH8, POU4F1, RAP2A, RB1, RCBTB2, SETDB2-PHF11, SLAIN1, SPRY2, STX1B, TBC1D4, UCHL3, XYLT1

Column: 41467_2024_50159_MOESM8_ESM.xlsx-SupplementaryData5-Unnamed_5
Genes (13): ASTE1, CPNE9, GFRA2, GTF3C1, LRP2, MFN2, NCOR1, RANGAP1, SKIC3, TAF1B, TMBIM4, YAF2, ZNF546
